Paper: PMC8241834
Gene lists read by software from the paper's tables and supplementary files (Rummagene). Names were converted to human gene symbols, whatever the organism studied; row order is not kept.

Column: 41598_2021_92527_MOESM5_ESM.xlsx-Лист1-Unnamed_1
Caption: SYS1, WFDC10B, WFDC3, ZNF335, ZSWIM1 in more than 20 tissues and organs (Supplementary Table **S4**)  Supplementary Information 5
Genes (14): WFDC10B, PLTP, PCIF1, SYS1, WFDC3, ZNF335, SLC12A5, SPATA25, MMP9, SNX21, CD40, DNTTIP1, NEURL2, ZSWIM1

Column: 41598_2021_92527_MOESM6_ESM.xlsx-Лист1-Unnamed_7
Caption: the expression of the above 17 genes in various organs and tissues (Supplementary Table **S5**)  Supplementary Information 6
Genes (13): CD40, MMP9, ZNF335, SNX21, ZSWIM1, WFDC10B, PCIF1, NEURL2, DNTTIP1, WFDC3, SPATA25, SLC12A5, PLTP

Column: 41598_2021_92527_MOESM8_ESM.xlsx-Лист1-Unnamed_7
Caption: of the above four genes in more than 20 tissues and organs (Supplementary Table **S7**)  Supplementary Information 8
Genes (6): SLC12A5, PLTP, SLC35H1, SNX21, ACOT8, CD40
